Paper: PMC2872607
Source: Rummagene, which extracts columns of genes from supplementary tables. Genes are given as human symbols even where the study used another organism, and not in the table's order.

Column: msb201011-s7.pdf-0-HXK1
Caption: Supplementary InformationSupplementary figures S1–2, Supplementary table legends S1–6, Supplementary table 2
Genes (6): HK2, PFKFB3, PFKM, PGK1, SLC5A5, TPI1
